Paper: PMC7283541
Gene lists read by software from the paper's tables and supplementary files (Rummagene). Names were converted to human gene symbols, whatever the organism studied; row order is not kept.

Column: fgene-11-00533.nxml--Gene_symbol
Caption: The top 10 transcription factors that regulated the hub genes and their topological propertiesVEZF1CHD1POLR2ATAF1RUNX1T1HCFC1ELK4ZEB1CDK8ZNF22
Genes (13): ITGAV FSTL3 POSTN PRSS23 AMTN ITGB5 COL1A1 CSF1 TGFBR1 TGFB3 TGFBI VCAN TGFB1

Column: fgene-11-00533.nxml--Name
Caption: The top 10 transcription factors that regulated the hub genes and their topological propertiesVEZF1CHD1POLR2ATAF1RUNX1T1HCFC1ELK4ZEB1CDK8ZNF22
Genes (10): CHD1 POLR2A TAF1 CDK8 ZNF22 ELK4 VEZF1 HCFC1 RUNX1T1 ZEB1
